Paper: PMC3409022
Source: Rummagene, which extracts columns of genes from supplementary tables. Genes are given as human symbols even where the study used another organism, and not in the table's order.

Column: 1471-2407-12-246.nxml--Family
Caption: two, two and five candidate genes for Family A, B and C, respectively (Table **2**)  Candidate genes identified by GINI analysisARAB3BBCD14CMETRNLBMP6PRDM1GRSF1
Genes (6): BMP6, CD14, GRSF1, METRNL, PRDM1, RAB3B
